Gene lists read by software from the paper's tables and supplementary files (Rummagene). Names were converted to human gene symbols, whatever the organism studied; row order is not kept.

Genes (65): DNAJB9, PGM3, LARP1B, LYSMD3, GMPPA, UFM1, XBP1, PDIA4, SULF1, ZNF841, SELENOS, ERLEC1, SSR1, SLC1A4, ENTPD7, FKBP14, WIPI1, SLC10A7, DNAJC3, TMED9, EIF2AK3, SEC61B, MGAT2, SEC61A1, GALK2, ARRDC3, ANG, SRP19, NUCB2, MANF, HERPUD1, ARMCX3, TRIM5, GFPT1, NANS, KDELR3, SYVN1, HSPA13, EDEM2, SSR2, PAIP2B, PDIA5, SLC50A1, SERP1, ARFGAP3, FKBP2, ARF4, HYOU1, MBNL2, SEC31A, SEC24D, ALG2, SLC33A1, ARFGEF3, SSR3, SDF2L1, ERO1B, N4BP2, OSTC, LRRTM2, GLRX, TMEM39A, PLPP5, TSPYL2, CRELD2
Column: elife-38795-fig2-data2.xlsx-XBP1_Array_RNA-Seq-Gene
Caption: corresponded to secretory pathway and ER stress response genes (Figure 2—figure supplement 1 and **Figure 2—source data 2**)  Comparison of HEKATF6f/XBP1s characterization to previous characterization.Genes are tabulated as upregulated in the current study (RNAseq), the previous study (Array) alone (Shoulders et al., 2013), or upregulated in both studies, as illustrated in Figure 2—figure supplement 2. For each gene subset, the corresponding GO group enrichment analysis is provided

Genes (201): PRRC1, SND1, BTN3A3, RWDD2A, MPC1, HM13, MTDH, CDC6, SLC52A2, DPAGT1, LMAN1, PPIB, FAM174B, MSTO1, SPCS2, ST6GALNAC4, AZI2, PALM3, CADPS2, CALR, UBE2J1, GPR155, FKBP1A, DDOST, FTSJ1, COPG1, TMED7-TICAM2, ARL1, CHAC1, LOX, ERP44, EGF, BET1, ATP8B1, PARM1, STX5, CCDC110, HID1, TM9SF1, MAGT1, UBA5, TTLL7, KATNB1, ARF1, MMP13, WFS1, CKAP4, SEC23B, CTH, DORIP1, CNN2, SLFN11, GMPPB, RPN1, CCNYL1, CCDC181, MORF4L2, LIPH, ESRP1, STARD5, SIL1, RHOQ, SRPRA, COPB2, FICD, RABAC1, SLC38A10, PDIA6, HSP90B1, MESD, B9D1, KLF15, RRBP1, FBXL16, SRP54, TXNDC15, TVP23C, SLC22A17, DAP, ENTREP1, COPE, DISP2, UGDH, BHLHA15, SSR4, SLC31A2, EDEM1, CPEB3, TXNDC11, EAF2, SLC25A42, HSPA5, SLC39A7, RAB39B, SLC2A10, TMED5, SLC7A11, SLC2A3, ZFAND2A, STRA6, MAN1A1, SUCO, CANX, TSPAN13, SPCS3, PREB, LIPA, GOLPH3L, EEF1AKMT3, ALDH1L2, H2BC26, LRRC59, SEC61G, RNF113A, USO1, NUS1, SLC6A9, AKAP19, WARS1, SLC9D1, DERL3, KCNK6, SEC63, UAP1, MINDY1, GORASP2, CREB3L2, MCFD2, DNAJC10, EFNA1, GRK4, SF3B5, DNAJB11, RAB26, STT3A, SLC30A7, TCP10L, TMED10, DERL2, TMEM263, SEL1L, ADM2, RAB24, UFL1, TRAM1, STOX2, SLC67A2, DNAJC25, SRPRB, GOLGB1, CLDN3, RPN2, ZNF184, NFXL1, SMIM14, SURF4, PDGFRL, SELENOM, MACO1, SYTL1, COG3, SELENOK, P4HB, CLCC1, ALG5, KIAA0513, SLC35B1, OSGIN1, FBXO16, SEC11C, CDK2AP2, STC2, TMEM214, HRK, FNDC3B, CHPF, TMED2, FKBP11, FBXL6, DRC8, ACADVL, LTK, HDLBP, TIFA, SHCBP1, TMEM45A, DDR2, MCTP2, MYDGF, RAB3D, FNDC3A, ARMCX6, CALU, PDIA3, DNAJC12, HSD17B8, DDX49, QPCTL, TVP23C-CDRT4, NKX3-2, ZNF70
Column: elife-38795-fig2-data2.xlsx-XBP1_RNASeq_only-Gene

Genes (120): SEC61B, SLC33A1, DNAJB9, HYOU1, HMGCS1, SEC31A, SLC13A4, ZNF75D, RHOQ, FBXO16, SLC7A11, MYDGF, ATF7IP2, STEAP3, TSPYL2, MTFR1, FNDC3B, GALK2, ZNF70, MAGT1, ALG2, ARFGEF3, SDF2L1, FICD, PLPP5, SEL1L, SULF1, SLC39A14, DDIT3, TMEM50B, N4BP2, MCTP2, MICAL2, HERPUD1, CALR, PAIP2B, ESRP1, ZNF555, WIPI1, GFPT1, XBP1, MBNL2, SEC24D, CREB3L2, EDEM1, NANS, UFM1, NSDHL, SLC1A4, STARD4, MANF, MCFD2, SELENOS, KRT18, KDELR3, ARFGAP3, ZNF165, NUCB2, MIS12, HID1, LYSMD3, ENTPD7, SLFN11, CNN2, PRRC1, LARP1B, OSTC, SLC10A7, TRIM5, ERO1B, OS9, TMEM39A, EIF2AK3, ARRDC3, ARF4, GRM8, DERL2, CRELD1, SURF4, WARS1, FKBP14, TMED7-TICAM2, RABAC1, EDEM2, P4HB, SHC1, ANXA6, SERP1, PDIA4, DNAJC3, CRELD2, TMED9, GLRX, SSR2, MPV17L2, HSPA5, SELENOK, TMEM31, DRC8, TMEM214, ERLEC1, SPCS3, PGM3, REPS2, STOX2, SRP19, STARD5, RRBP1, SLC50A1, UGDH, ARMCX3, UAP1, PNP, LOX, LRRTM2, ANG, PIM2, PDIA5, SSR3, SYVN1
Column: elife-38795-fig2-data2.xlsx-XBP1_ATF6_Array_RNA-Seq-Gene

Genes (265): DPAGT1, EGF, EHD1, USO1, TM9SF1, TTC17, CTH, FKBP11, HSP90B1, B9D1, PSMA5, SELENOM, SEC23B, SF3B5, ARG2, TNFRSF12A, SND1, SLC35D4, BLOC1S3, CENPX, CALU, ADRB2, GZF1, CCDC181, COX14, TMEM41B, UBE2J1, CBX4, SRPRA, SHCBP1, SYTL1, FKBP1A, ATF3, ST6GALNAC4, TVP23C, DNAJB5, CDC6, SLC22A17, MGAT2, SLC7A5, CETN2, FAM174B, SDF4, TXNDC11, LMAN1, POU3F2, SEC11C, CD68, FKBP2, SYTL2, PIGA, TVP23C-CDRT4, ARRDC4, COPE, BRICD5, ATP8B2, PRKCZ, RNF181, SSR1, SPCS2, HDLBP, CHAC1, ARF1, SMIM14, OSBP, COG3, PYCR1, C1orf122, MSTO1, ADM2, TMED5, POP7, AP3D1, PSAT1, SEC61G, CADPS2, EFNA1, TJP2, PER1, FAM222A, CSRP1, RPN1, KLF15, GMPPA, RGS16, DNAJC25, ALG12, TRNP1, RWDD2A, ZBTB5, CEBPG, QPCTL, ZFAND2A, MLEC, SLC67A2, NUS1, CBX8, PARM1, SLC39A7, TUBA8, SARAF, RPS6KA2, DERL3, ISOC2, TRAM1, VCP, H2AC13, BORCS6, YIF1A, CHPF, CAMTA1, TIFA, RAB3D, BEST1, CISH, SESN2, SEC61A1, CHCHD10, LRRC45, CNOT3, HIC1, STC2, KCNK6, TMED2, AKNA, SLC43A1, FGF23, ARHGAP9, SLC7A1, WFS1, PPIB, ANKRD37, ANKRD1, PITPNM1, PDXK, CLCC1, CKAP4, COL14A1, EAF2, SEC13, STT3A, AARS1, ARL17B, CDK2AP2, NR4A2, ARMCX6, EIF4EBP1, TXNDC15, MYADM, SIL1, SUCO, LCN12, OSGIN1, COPG1, MAN1A1, SLC35B1, HM13, IL1A, B9D2, MTHFD2, MTFP1, HSPA13, RAB39B, EML2, PLOD1, FBXL6, H2BC26, DNAJB11, RPN2, ABO, MTDH, PRSS16, SHMT2, FTSJ1, RAB1A, SEC63, HSD17B8, PDGFRL, TLL2, TUBB3, GCNT2, LRRC59, SRM, RUSF1, TMEM132E, DDX49, PPP1R15A, TIMM17A, YIF1B, C7orf57, RNF113A, SRPRB, MCEE, DAP, TMED10, EEF1AKMT3, NIBAN1, STX5, LTK, ERAP1, FZD2, FEZF1, TMEM120A, GMPPB, SSR4, ERP44, PJA2, H2BC18, MORF4L2, YDJC, NHP2, RAD9A, BHLHA15, CISD2, KATNB1, CNPY3, MMP13, EDEM3, TES, MESD, MVD, DLX3, BTN3A3, PDIA3, TMEM45A, MT1X, NDUFC2-KCTD14, RPL36AL, ZNF841, LMAN2, DDR2, DYRK4, CANX, UGGT1, COXFA4L2, SLC2A10, TNFRSF9, DNAJC10, RAB24, PLEKHA6, SLC6A9, RAB9B, NKX3-2, PCBP3, CEBPB, DDOST, GABRR2, MPC1, COPA, SLC52A2, DDIT4, EMC9, NUCB1, MIF4GD, DNAJC12, NFXL1, PREB, TGIF2-RAB5IF, ATP2A2, SH3BGRL3, ALG5, ALDH1L2, PDIA6, ENTREP1, IDI1
Column: elife-38795-fig2-data2.xlsx-XBP1_ATF6_RNA-Seq_only-Gene

Paper: PMC6172027
